Paper: PMC8802851
Source: Rummagene, which extracts columns of genes from supplementary tables. Genes are given as human symbols even where the study used another organism, and not in the table's order.

Column: main.nxml--Batches; main.nxml--Batch_code
Caption: The release kinetics study, as per **Table 7**  Release kineticsZero orderF1F2F3F4F5F6F7F8F9F10F11
Genes (9): F5, F3, F10, F11, F9, F2, F8, F7, ATP5PF
